Source: Rummagene, which extracts columns of genes from supplementary tables. Genes are given as human symbols even where the study used another organism, and not in the table's order.

Genes (21): TIMP4, TIMP3, MMP2, ATF2, GAPDH, ETS1, MMP8, SP1, PKM, TIMP1, SNAI1, MMP9, HK2, MMP14, TIMP2, JUNB, PDK1, JUN, SLC2A1, BSG, MMP13
Column: pone.0216661.s007.docx-0-S1_Table_Sequences_of_primers_used_for_PCR_and_RT-PCR
Caption: Sequences of primers used for PCR and RT-PCR.(DOCX)  Click here for additional data file

Paper: PMC6508653
